Source: Rummagene, which extracts columns of genes from supplementary tables. Genes are given as human symbols even where the study used another organism, and not in the table's order.

Genes (13): ARSA, ASAH1, GALC, GBA1, GLA, GLB1, GM2A, HEXA, HEXB, NEU1, NPC1, NPC2, SMPD1
Column: 12944_2021_Article_1466.nxml--Mutated_gene
Caption: onset, severity, and associated tissues, each sphingolipidosis has a clinical continuum of severity (Table **1**)  Summary of the Forms and Symptoms of SphingolipidosesGLB1HEXAHEXBGM2AGBA1SMPD1ASAH1GLAGALCASANPC1NPC2NEU1

Paper: PMC8094529
